Gene lists read by software from the paper's tables and supplementary files (Rummagene). Names were converted to human gene symbols, whatever the organism studied; row order is not kept.

Genes (228): SPTAN1, GCH1, CCND2, AKT2, APP, RELA, EREG, PLAT, IL3RA, IL1B, FADD, BCL2L2, CDKN1A, PIK3R5, MGMT, IL6, GSR, BCL2, WEE1, PIK3CG, PMAIP1, HGF, FASLG, CAPN2, RHOB, IL3, IKBKB, PLCB2, PRKACB, DIABLO, BMP2, PRKAR1A, SOD2, ANXA1, MAP3K14, PPP3CA, PPP3R2, NEDD9, DFFA, GUCY2D, GSTM1, LUM, DPYD, PRKAR2B, AVPR1A, BCL2L1, SC5D, PRKACG, TGFBR3, BTG2, CLU, TNFRSF10A, MADD, NTRK1, CASP10, IFITM3, CASP1, JUN, TXNIP, HMOX1, TNF, GPX3, MYD88, TRAF2, PTK2, HMGB2, BMF, CASP7, MCL1, KRT18, HSPB1, PSEN1, DAP, BAX, CD14, PIK3CA, TRADD, CYLD, TNFRSF10B, SMAD7, PIK3R2, PRKAR1B, PPP3CC, ATF3, NFKB1, LEF1, CASP8, PRKACA, BAD, CAPN1, ATM, CASP4, EXOG, PEA15, IER3, CCND1, PRKAR2A, TNFSF10, RNASEL, TOP2A, BID, CAV1, GPX1, GNA15, SOD1, PIK3R3, AKT1, RHOT2, LMNA, ISG20, PSEN2, PDCD4, GSN, CTH, CFLAR, AKT3, IL1R1, PLPPR4, BCL10, TGFB2, ENO2, XIAP, IGF2R, CHUK, BRCA1, EGR3, PDGFRB, CD38, VDAC2, ROCK1, BCAP31, PPP2R5B, LGALS3, CDC25B, APAF1, PIK3R1, SQSTM1, H1-0, TNFRSF10C, IKBKG, IL1RAP, IRAK3, TAP1, CASP2, IFNGR1, CD44, RARA, CHP2, BIRC2, ENDOG, CHP1, SLC20A1, PIK3CB, GPX4, BGN, DNAJA1, ADD1, CYCS, EMP1, ETF1, F2, RIPK1, ANKH, AIFM3, F2R, PPP3R1, BIK, FAS, PAK1, IRAK1, IL18, SAT1, TP53, DAP3, PRKX, TSPO, CD2, IRF1, FEZ1, SATB1, IRAK2, CASP3, CD69, BCL2L11, DNM1L, PPP3CB, NGF, MMP2, TIMP2, CASP9, BCL2L10, EBP, PRF1, IRAK4, IL1A, TNFRSF12A, FDXR, NEFH, TIMP1, CREBBP, RETSAT, DNAJC3, CCNA1, CDKN1B, AIFM1, GADD45A, BTG3, BIRC3, BNIP3L, CASP6, TIMP3, GADD45B, NFKBIA, ENDOD1, ERBB3, CDK2, CTNNB1, IGFBP6, IFNB1, ERBB2, DDIT3, TNFRSF10D, DFFB, PIK3CD, PPT1, TNFRSF1A, DCN, CSF2RB
Column: Table2.xlsx-Sheet1-Table_S2_30_cell_death_types_and_the_related_genes

Genes (52): CASP6, NLRC4, CHMP7, CHMP4B, PRKACA, GSDMD, GZMB, CASP1, IRF1, SCAF11, IL1A, CHMP3, GSDME, NLRP7, PYCARD, TP53, NLRP3, NLRP1, IRF2, TIRAP, GPX4, IL18, NLRP2, CASP3, CASP9, CHMP4C, GSDMA, ELANE, GSDMB, CHMP6, GSDMC, CASP8, PLCG1, CHMP2B, CHMP4A, NLRP6, CYCS, BAK1, CASP4, CHMP2A, GZMA, PJVK, AIM2, TP63, TNF, IL6, IL1B, HMGB1, NOD2, BAX, CASP5, NOD1
Column: Table2.xlsx-Sheet1-Unnamed_1

Genes (485): SAT1, FH, ELAVL1, LIFR, EGR1, ULK1, AURKA, CPEB1, G6PD, PHF21A, DCAF7, TNFAIP3, HBA1, HMOX1, EMC2, MDM2, VEGFA, TMSB4Y, IFNA17, TRIM26, MUC1, CHMP1A, COPZ1, SNX4, ENPP2, GALNT14, BRD2, AKT1S1, TBK1, PARP8, PRKCA, CDH1, CDKN1A, TP63, GJA1, STK11, SMPD1, GABPB1, CREB3, DUOX1, FADS1, USP35, MAPK3, TYRO3, MAPK8, SENP1, PEDS1, CISD3, SQSTM1, PML, HDDC3, CYB5R1, MGST1, MTF1, BACH1, TUBE1, BRD4, CISD1, RRM2, SIRT1, IFNA21, ADAM23, ATG13, PGD, SLC3A2, ASAH2, SLC2A14, DHODH, GCLC, CDKN2A, PEBP1, IFNG, TMSB4X, KDM5C, MYCN, BRDT, MAPK14, JUN, RPTOR, PEX3, AQP8, RBMS1, CHMP5, STING1, ARRDC3, KLF2, NUPR1, EPAS1, MTDH, CDO1, CHMP6, NEDD4, DUOX2, VDR, CLTRN, SOCS1, HMGB1, BCAT2, IFNA16, SREBF2, SIRT6, ZNF419, CAV1, CREB5, TFAP2A, STMN1, GPT2, TRIB3, ALOX5, LPCAT3, CP, PANX2, BID, BECN1, TXNRD1, TMBIM4, GRIA3, YTHDC2, PEX2, GDF15, PEX12, HSF1, RGS4, TLR4, AKR1C2, ZFP69B, GABARAPL1, ATM, PTPN6, PDK4, SELENOS, TGFBR1, IFNA7, CTSB, IFNA10, GOT1, TAFAZZIN, MIB2, FURIN, ACVR1B, GSK3B, INTS2, CFL1, DLD, NT5DC2, LCN2, RICTOR, HIC1, ARF6, MAP1LC3A, KEAP1, TIMP1, NQO1, DRD4, FAR1, HILPDA, PSAT1, ALDH3A2, YAP1, CARS1, SLC1A4, NOX3, CREB1, ETV4, CEBPG, SOX2, ATG4D, AQP5, MMD, ABCC5, BAP1, POR, SIAH2, QSOX1, HNF4A, PARP10, MAFG, PEX10, SCD, LURAP1L, NFS1, PPARA, MAPKAP1, NR4A1, COX4I2, BEX1, TXN, PARP14, ATF4, GCH1, CDC25A, TFAP2C, EGLN2, FABP4, EZH2, WIPI2, PLA2G6, RARRES2, PRDX6, MAPK9, SLC39A7, USP11, PEX6, GLS2, LCE2C, ALOX12, PCK2, OXSR1, NFE2L2, MTCH1, AEBP2, EGFR, IFNA1, PPP1R13L, IDH1, WWTR1, TXNIP, HSD17B11, SLC25A28, FTL, PPARD, HSPB1, SLC2A3, HCAR1, TRIB2, LPIN1, AKR1C3, ALOX15, TFRC, NOX4, VCP, VLDLR, PIEZO1, FANCD2, ATG16L1, GPX4, CCDC6, PARP12, SLC2A1, MLLT1, CISD2, LONP1, BRD3, FGF21, IL33, LRRFIP1, TF, SLC39A14, KRAS, NCOA4, FNDC5, CYBB, SP1, VDAC2, PARP6, CXCL2, CYGB, IFNA2, NOX5, HERPUD1, RB1, PARP4, SLC7A5, IFNA6, SLC2A12, PLIN4, HRAS, DDIT4, NCF2, ACSL1, AKR1C1, FOXO4, PAQR3, ZFP36, KIF20A, PIK3CA, ANGPTL7, IDO1, IL1B, ATF3, STEAP3, HAMP, TFR2, SIRT2, TGFB1, ALOX12B, ACO1, PANX1, NNMT, OSBPL9, MIOX, NRAS, USP7, CHP1, ACADSB, PRKAA1, NR1D2, DDIT3, GLRX5, ALOXE3, TFAM, ULK2, DNAJB6, MEF2C, CD44, SCP2, SNCA, PHKG2, OTUB1, PARP1, ADIPOQ, DDR2, KDM4A, PRKAA2, TTPA, POM121L12, FZD7, DUSP1, IDH2, PARP9, PTPN18, DECR1, CGAS, HELLS, ZEB1, ANO6, EIF2AK4, ATP5MC3, ABHD12, KMT2D, ISCU, SLC1A5, ACSF2, NCOA3, SNX5, PARP15, AQP3, STAT3, CAPG, PRDX1, MARCHF5, P4HB, DRD5, NEDD4L, TIMM9, FLT3, AHCY, CA9, MYB, WIPI1, MT3, NR5A2, PROM2, SLC38A1, BMAL1, CAMKK2, PARK7, ATF2, IFNA4, ACOT1, SLC40A1, MAPK1, IFNA8, SUV39H1, RPL8, ATG7, SLC2A6, ECH1, SMG9, AGPS, EIF2S1, TRIM21, SLC2A8, IFNA5, PIR, PLIN2, MMP13, RIPK1, MAP3K5, CHAC1, GSTZ1, MFN2, TSC1, AMN, PGRMC1, METTL14, PDSS2, PARP2, GABARAPL2, MDM4, IFNA14, SRXN1, MPC1, PRR5, NDRG1, MICU1, MLST8, GPAT4, XBP1, KLHL24, PARP11, AR, SRSF9, MAP3K11, LAMP2, ELOVL5, HIF1A, ACSL4, IFNA13, DPP4, GPX2, SLC11A2, SLC7A11, BNIP3, ENO3, NR1D1, LYRM1, MT1G, KDM5A, PROK2, KLHDC3, SRC, AIFM2, CD82, TERT, RELA, YWHAE, ADAMTS13, TOR2A, MTOR, LGMN, DAZAP1, ATG5, TRIM46, ALB, SLC16A1, BRD7, SIRT3, DPEP1, FTMT, PTEN, TP53, HSPA5, PPARG, NOS2, NGB, MIB1, CDCA3, JDP2, CS, MAP3K14, LIG3, SREBF1, KDM6B, FBXW7, KDM3B, CIRBP, SESN2, NOX1, ATG3, SETD1B, BRPF1, UBC, CBR1, TSC22D3, ACSL3, YY1AP1, AGPAT3, ATP6V1G2, PARP16, FADS2, PARP3, CBS, GSTM1, ASNS, CYP4F8, MS4A15, NF2, SMAD7, IL6, ALOX15B, IREB2, ABCC1, FXN, FTH1
Column: Table2.xlsx-Sheet1-Unnamed_2

Genes (221): ATG4C, BAG1, DRAM1, GRID1, RAF1, NRG2, RAB7A, ITGA6, EEF2, DNAJB9, CAPN2, VAMP3, BIRC5, CAPN10, DAPK1, HSPA8, NCKAP1, RAB1A, CCL2, CD46, RB1CC1, CASP1, CTSB, GABARAPL1, ATG4A, PEA15, GNAI3, NRG3, EIF2S1, MAP1LC3A, VAMP7, ATG16L1, CASP3, LAMP2, EIF2AK2, HDAC6, CASP8, EEF2K, TMEM74, EIF4G1, GRID2, BNIP3, ERO1A, PTEN, ARSA, NKX2-3, CASP4, ATG2A, TSC2, ATG14, WDR45, NRG1, BECN1, PPP1R15A, ERN1, ITGB4, MAPK3, MAPK9, SIRT1, ARNT, ARSB, ATF6, NAMPT, ULK2, WIPI1, GABARAP, MTOR, PRKAB1, TM9SF1, HIF1A, NLRC4, USP10, CXCR4, PRKCQ, SH3GLB1, ATG10, PIK3R4, MBTPS2, SESN2, HDAC1, FAS, ATF4, MAPK8IP1, PINK1, TP53, TBK1, FADD, ATIC, ATG9A, DNAJB1, NBR1, ATG12, CAPNS1, ATG101, EIF2AK3, BIRC6, SUPT20H, MYC, WDR45B, ATG2B, RAC1, MAPK8, BCL2, PRKCD, GAPDH, CTSL, CFLAR, MLST8, RAB5A, KIF5B, EGFR, TP53INP2, NFKB1, TP63, HSP90AB1, BCL2L1, CAMKK2, HSPA5, FOXO1, MAP1LC3B, ATG13, RPS6KB1, SIRT2, SPNS1, BID, BAX, RGS19, IKBKE, CDKN2A, KLHL24, ITGA3, DIRAS3, RHEB, RB1, DDIT3, CCR2, UVRAG, BAG3, BAK1, RAB11A, LAMP1, PTK6, RACK1, CANX, NFE2L2, EIF4EBP1, PRKN, RAB24, CHMP2B, FOXO3, FKBP1A, BNIP3L, VEGFA, TSC1, PEX3, PEX14, CALCOCO2, ERBB2, MAP2K7, ATG9B, PARP1, EDEM1, SAR1A, CX3CL1, MAPK1, ATG4B, BNIP1, MAP1LC3C, STK11, ITPR1, IL24, PIK3C3, TP73, TUSC1, RPTOR, ATG16L2, ATG4D, PELP1, DLC1, CTSD, GOPC, CDKN1B, IKBKB, FKBP1B, VMP1, ST13, ZFYVE1, NPC1, ITGB1, WDFY3, TNFSF10, P4HB, MTMR14, ULK1, WIPI2, CLN3, ATG7, CHMP4B, DAPK2, SQSTM1, GABARAPL2, ATG5, PRKAR1A, ATG3, CDKN1A, SERPINA1, ULK3, SPHK1, HGS, CAPN1, RUBCN, FOS, RELA, APOL1, AMBRA1, RAB33B, IFNG, HSPB8, NAF1, IRGM, GAA
Column: Table2.xlsx-Sheet1-Unnamed_3

Genes (67): MLKL, SPATA2, ITPK1, RNF31, LEF1, SIRT3, TRIM11, TSC1, BRAF, ZBP1, TNFRSF1A, CFLAR, CD40, TNFSF10, DIABLO, EGFR, ID1, MYCN, FADD, TNF, BCL2L11, HAT1, TRAF2, SLC39A7, APP, KLF9, SIRT1, FAS, CYLD, BNIP3, USP22, ALK, DNMT1, FASLG, IPMK, MAPK8, STUB1, ATRX, SQSTM1, TERT, TNFRSF1B, HSPA4, OTULIN, BCL2, PANX1, HDAC9, RIGI, AXL, RIPK3, BACH2, MPG, CDKN2A, IDH1, STAT3, HSP90AA1, IDH2, GATA3, RIPK1, TNFRSF21, FLT3, CASP8, PLK1, TARDBP, MYC, MAP3K7, TLR3, SIRT2
Column: Table2.xlsx-Sheet1-Unnamed_4

Genes (12): FDX1, MTF1, DLAT, PDHA1, LIPT1, ATP7B, PDHB, GLS, SLC31A1, LIAS, DLD, CDKN2A
Column: Table2.xlsx-Sheet1-Unnamed_5

Genes (23): RIPK1, GPX4, PTEN, AIMP2, TOMM20, RAB33A, SQSTM1, CAST, DIABLO, ESR1, ESR2, DCAF10, FEN1, PARP1, NAMPT, OTUD1, AIFM1, CUL4A, MCL1, RNF146, MAPK8, ADPRS, DDB1
Column: Table2.xlsx-Sheet1-Unnamed_6

Genes (9): MRTFA, DIAPH1, MAP1LC3A, GZMB, TNFSF10, MTOR, EZR, LPAR2, TP53
Column: Table2.xlsx-Sheet1-Unnamed_7

Genes (240): MCOLN1, ANXA2, IRAK1, HMGB1, NBR1, GABARAP, EGF, UBC, SLC1A5, AGFG1, OFD1, ABL2, ATG5, ACP2, ARSA, RAB5A, ALDOA, BCL2L11, LAMC1, MAPK14, PEBP1, ATG13, HSP90AB1, IMPDH2, PPIA, BECN1, STUB1, TMEM131L, CTSL, CLOCK, DAPK1, CSNK1E, PARP1, HSPA8, GSK3B, CD36, CFLAR, BAG3, CALCOCO2, TRAF6, SRC, CTSK, UBE2D3, CBLL1, VPS18, IL1R1, CSNK1A1, LGALS8, RAB7A, FASN, MREG, HSPA5, SLC2A12, SMCR8, STX6, IFNAR1, RPTOR, MCL1, MTX1, TAB3, BACE2, MID1, ULK2, CTSD, HERC4, UBE2E1, RIPK1, IFNGR1, HDAC6, FOXO3, SEC22B, TFEB, RNF40, TNF, PROM1, LAMP3, VHL, GABARAPL2, KCNB1, ABL1, RPS27A, ATP13A2, XIAP, RAB21, VPS11, VAMP7, RNF41, SBF2, KDM7A, ARPC2, NLRP6, IL1B, MAP1LC3A, PHLPP1, ACLY, SERPINB3, RRM1, YAP1, MKRN2, EGFR, DDR1, VPS16, HK2, SNAP23, CLDN5, CD274, CTNND1, MCOLN3, JAK2, STK11, IL6, CAPN1, PPARG, CHEK1, PCM1, CTPS1, STX5, PAICS, AHR, CD1D, ATM, MAP3K7, ICAM1, TRIM21, CBL, UBE2D2, TGFBR2, CASP8, TSC1, HIF1A, SHFL, SIGLEC15, TRAF2, CTSB, IAPP, PDCD1, NEDD4, CTSV, MCOLN2, HCK, TRIM69, TRIP13, TRIM25, AQP2, RING1, CLCN7, RB1CC1, HSP90AA1, HGS, LAMP2, C1QL3, MARCHF1, VPS13C, TAB2, MAP1LC3B, ARF4, MAP1LC3C, CDK6, ITGA5, PDE1C, PRKAA1, CDK4, APOD, PKLR, VPS4B, NLRP3, IRF3, FGFR2, ALPI, TRIM28, LAMP1, NUMB, UBB, HSPG2, IGF1R, ILKAP, SMPD1, PTPN11, NOTCH3, VTN, FLT1, RPS6KA3, PKM, SQSTM1, XRCC5, C9orf72, DVL1, GAA, ARL8B, CUL1, MITF, ROBO3, CD86, FYCO1, PLEKHM1, SIRT1, VAMP8, MAEL, FTH1, MTOR, SHC1, TSC2, PARK7, CACYBP, GABARAPL1, GDF15, TIFAB, VCP, NCOA4, HSPB1, IL6ST, MSTN, TNK2, ACTR2, TP53, LAMTOR5, VPS33A, STK4, GBA1, EI24, ATP6V0D1, RIPK3, PTGS2, CBLB, GABRA1, VPS41, AHCY, NFKB2, GPSM1, PRDX1, UBE2D1, IKBKB, ATG4A, AKT1, STING1, SCFD1, ULK1, IFNAR2, DACT1, ROR2
Column: Table2.xlsx-Sheet1-Unnamed_9

Genes (19): RNF31, TNFRSF1A, CUL3, TNF, FADD, SHARPIN, TMEM165, KEAP1, OTUD1, RIPK1, TBK1, CHCHD4, IKBKE, CASP8, PGAM4, PGAM5, FLNC, AIFM1, RAD23B
Column: Table2.xlsx-Sheet1-Unnamed_11

Genes (67): ALPL, G0S2, MGAM, ENTPD4, BST1, PIK3CA, TLR7, FPR1, RIPK3, MPO, MMP9, CYBB, MAPK1, MAPK3, IL1B, CD93, ITGB2, TNF, KCNN3, HPSE, TLR8, IL17A, CXCL8, CPPED1, SELPLG, FPR2, DNASE1, CYP4F3, DYSF, IL6, CXCR2, SLC22A4, TLR4, F3, ELANE, CXCR1, MTOR, ATG7, FCGR3B, IRAK4, PADI4, FCAR, SIGLEC5, CRISPLD2, TLR2, CSF3, LILRB2, SELP, CEACAM3, CLEC6A, CSF3R, S100A12, TNFRSF10C, SLC25A37, HMGB1, PDE4B, TECPR2, SIGLEC14, PTAFR, CREB5, KCNJ15, AKT1, MME, AKT2, ITGAM, CTSG, RIPK1
Column: Table2.xlsx-Sheet1-Unnamed_12

Genes (34): CASP1, HSP90AA1, MYD88, NLRP3, HMGB1, NT5E, CXCR3, FOXP3, IFNGR1, ENTPD1, IFNA1, IL17A, LY96, CD4, IL17RA, CD8A, IL1R1, PRF1, PIK3CA, IFNB1, IFNG, CALR, EIF2AK3, BAX, TNF, IL1B, ATG5, TLR4, CASP8, PDIA3, P2RX7, IL10, IL6, CD8B
Column: Table2.xlsx-Sheet1-Unnamed_13

Genes (412): BAG1, GRHL2, CCN1, AR, CCAR2, CRIPTO, BIRC3, CASP2, BCL2L2, PDCD4, NTF3, ITGAV, TPM1, ELK1, PTK2B, PTEN, F10, CDH1, ANXA5, SRSF3, KRAS, MAP3K1, ANKRD13C, KL, GLI2, MYC, VPS37A, NOX4, VEGFA, YWHAZ, NGF, GDF2, MTDH, FGF2, ZEB2, CFLAR, KLF12, EPHB6, ITGA5, MDM2, MMP2, EZR, LRP1, PTPN11, CEACAM4, SDCBP, CAV1, CD44, KDM3A, RACK1, GSK3B, SETD2, HMCN1, CEBPB, MAOA, PDPK1, NOTCH1, ATF4, SNAI2, HSPB1, PIK3R1, PXN, TUBB3, SIK2, IL6, SMAD4, AKT3, S100A4, RHOA, KDR, ITGA2, HK2, UBE2C, PBK, NTRK3, CEACAM8, CRYAB, BAX, SP1, HSP90B1, VTN, CDKN1A, PPP2CA, DAPK1, FER, ROCK1, CDC42, CTNND1, CASP8, GKN1, ITPRIP, TSG101, STAT3, CTNNA1, GNE, XAF1, SESN1, PARP1, PPP2R2D, BID, TIAM1, ERBB2, RAC1, RIPK1, CXCR4, TRAF2, RBL2, ABHD4, BAG4, EDA2R, CD36, PLAT, CXCL8, LAMB3, EZH2, PLG, STK38, PAK2, RPS6KA3, BMP6, LDHA, E2F1, MMP13, EIF2AK3, KRT14, AFP, SERPINA1, SRC, NOTCH3, ANGPTL2, CPEB2, LTF, TNFRSF12A, SIRPA, IQGAP1, BAK1, SLC2A1, MTA1, INHBB, EEF2K, PRKCA, MET, CLU, PITPNC1, PAK4, AKT2, PRKACA, RHOG, NQO1, PPP2R5A, FAS, PIK3CA, CASP9, RB1, BAD, HMGA1, PTHLH, LPAR1, ITGB3, MGAT5, MAVS, PIK3CB, ITGA6, EDIL3, ZBTB7A, TRIM31, LATS1, CDCP1, CCR7, TLN1, SERPINE1, SERPINB1, TSC2, TWIST1, CDKN2A, RBFOX2, TAGLN, PRDX4, S100A7, PHLDA2, ITGB1, CD63, MUC1, SLCO1B3, MTOR, CD24, TP53, RELA, ADCY10, FASLG, ENDOG, RHOC, PIN1, COL4A2, EDAR, CTNNB1, XIAP, TP73, EEF1A1, SPHK1, CASP10, LMO3, MMP9, MAPK8, CEACAM5, SPP1, PIP5K1C, LTB4R2, PPP1R13B, ARHGEF7, CDKN3, BSG, ITGA8, CDKN1B, QSOX1, PTK2, MYBBP1A, PDCD6IP, SMARCE1, SIRT1, TGFB1, PAK3, ABHD2, BMF, CDH2, LGALS3, ABL1, OCLN, EGF, COL13A1, PDGFRB, CDH3, CALR, MAD2L1, BUB1, TNFSF10, THBS1, SATB1, SFRP1, TFDP1, NTRK1, F3, SPINK1, LAMC2, DOCK1, CCN6, IGF1R, CASP3, MNX1, CPT1A, PCNA, BIRC5, MMP11, CSK, CTTN, ITGB5, TLE1, CDK11B, CHEK2, PLK1, ELANE, BDNF, PIK3R2, CEACAM3, FOXO3, BCL2L11, BUB3, ZNF32, FN1, ZEB1, HTRA1, CCDC80, DYNLL2, CDK1, PTGS2, SIRT3, CEACAM1, EPHA2, CYCS, EHMT2, PRP4K, OGT, ARHGDIA, ANGPTL4, CEACAM6, PRKD1, PTRH2, GLUD1, MAP3K7, SKP2, NDRG1, CSNK2A1, RANBP9, ITGB4, SMAD7, BNIP3, SH3GLB1, SPIB, TLE5, HRAS, BNIP3L, CDK11A, SESN2, SHC1, MAPK1, PTPN1, ACTG1, PPARG, TP63, PTK6, PPP2R1A, ITGA4, ZNF304, ADAMTSL1, TNC, BIN1, BRMS1, ANXA2, PDK4, IKBKG, LGALS1, SESN3, CTBP1, ATF2, CRYBA1, IGF1, OLFM3, FADD, DAPK2, MSLN, BRAF, BCAR1, SCRIB, PLAU, FBLIM1, BCL2L1, NFE2L2, BST2, HAVCR2, PAK1, AKT1, RHOB, EGFR, ETV4, CXCL12, APOBEC3G, PYCARD, BCL2L15, ID2, LAMA3, PRKCQ, PLAUR, MAPK3, DLG1, CBL, RHOQ, BRCA2, NTRK2, CLDN1, ARHGDIB, HMOX1, SIK1, MYH9, CSPG4, FOXA1, TNFRSF10B, MAP2K2, ITGA3, YAP1, MAPK11, SIRT6, SOD2, TLR3, PIK3R3, CDC25C, ILK, DAP3, ACP1, STK11, CCND1, PRKCI, JUP, HGF, AFAP1L1, CRABP2, FOXC2, MAP2K1, RAD9A, RAC3, TNFRSF1A, CD151, IFI27, IRF6, PIK3C2B, BCL2, GLO1, RPS6KB1, SFN, RAF1, PIK3CG, CCDC178, MCL1, NRAS, ONECUT1, CEMIP, FASN, SLC39A6, CASP6, CCN2, MYO5A, TIMP1, HIF1A
Column: Table2.xlsx-Sheet1-Unnamed_14

Genes (29): HSPA4, MAPK8, USP10, ATF4, HSP90B1, DDIT3, SLC25A4, CASP8, AIFM1, MAPK1, EIF2S1, INTS3, CASP7, THBS1, TP53, CASP3, IGF1R, PDCD6IP, CYP2C19, CASP9, ANXA5, PPP1R15A, KCNMA1, XBP1, TACC3, PSMD14, MAPK14, CLIC1, CYP1A2
Column: Table2.xlsx-Sheet1-Unnamed_15

Genes (8): PFKFB3, MTOR, RAC1, GIT1, CSNK2A1, CD99, ARF6, MET
Column: Table2.xlsx-Sheet1-Unnamed_16

Genes (23): AURKA, CXCL8, DIAPH1, PIKFYVE, PTK2, LPAR2, MTUS2, TNFSF10, FOXO1, GZMB, EZR, AR, MCOLN1, CTNNA1, PCK2, TP53, KIF2C, CTTN, MAP1LC3A, MTOR, RHOA, ROCK1, MRTFA
Column: Table2.xlsx-Sheet1-Unnamed_17

Genes (10): NDUFS1, NUBPL, OXSM, RPN1, NDUFA11, SLC3A2, LRPPRC, NCKAP1, GYS1, SLC7A11
Column: Table2.xlsx-Sheet1-Unnamed_18

Genes (28): MUC1, CYFIP1, LAMTOR3, PODXL, NHLRC2, C5AR1, LRRC15, NCKAP1L, GFI1, NPRL2, ABI1, ACTR3, ARPC2, ACTR2, ARPC3, TM2D2, TM2D3, BRK1, LAMTOR4, WASF2, RAC1, DOCK2, MUC12, RRAGA, MUC21, LAMTOR2, ARPC4, TM2D1
Column: Table2.xlsx-Sheet1-Unnamed_19

Genes (19): RIPK1, CASP7, MLKL, CASP6, NLRP3, IRF1, TAB2, ZBP1, CASP8, PARP1, CASP1, FADD, TRADD, AIM2, RIPK3, PSTPIP2, GSDMD, TNFAIP3, TAB3
Column: Table2.xlsx-Sheet1-Unnamed_20

Paper: PMC12491174 (part 1 of 3)
